Paper: PMC10121712 (part 30 of 38)
Source: Rummagene, which extracts columns of genes from supplementary tables. Genes are given as human symbols even where the study used another organism, and not in the table's order.

Column: 41467_2023_37437_MOESM16_ESM.xlsx-a_ADADvsCO_geneOverlaps-Oligo
Caption: patterns of shared dysregulated genes across cell types (Supplementary Fig. 5 and Supplementary Datasets **13**)  Supplementary Dataset 13
Genes (2090): AARS1 AASDHPPT AATF ABCA6 ABCA9 ABCC2 ABCC5 ABHD3 ABHD4 ABHD6 ABL2 ABTB2 ACADS ACAP1 ACAT1 ACHE ACOT9 ACP1 ACRBP ACSL1 ACSL3 ACTL6A ACTR8 ADAM10 ADAM15 ADAM19 ADAM32 ADAMTS14 ADAMTS16 ADAMTS4 ADAMTS8 ADAMTSL1 ADAMTSL3 ADCY7 ADGRB3 ADGRF3 ADIPOR2 ADORA1 ADRA2B ADSS2 AFF3 AFG2B AFMID AGBL3 AGGF1 AGPAT4 AHCTF1 AHCY AHDC1 AIDA AK6 AK9 AKAP9 AKIRIN2 AKNAD1 ALDH2 ALDH3A2 ALDH5A1 ALG10 ALG12 ALG2 ALKBH5 ALOX5 AMBRA1 AMD1 AMZ1 ANAPC10 ANAPC11 ANGPTL4 ANK3 ANKLE1 ANKRD18A ANKRD26 ANKRD37 ANKRD46 ANKRD52 ANKRD7 ANO5 AOC2 AOPEP AP1M1 AP3B1 AP3B2 AP3S1 AP4E1 AP4S1 AP5M1 APBA3 APBB1 APBB2 APEX2 APLP2 APOLD1 APTX AQR ARB2A ARFGEF1 ARFIP1 ARHGAP1 ARHGAP17 ARHGAP28 ARHGAP31 ARHGAP39 ARHGAP44 ARHGEF17 ARHGEF2 ARHGEF33 ARL4A ARL5B ARMC5 ARMC7 ARMC8 ARMH4 ARNT2 ARRB2 ARRDC3 ASB4 ASNS ASNSD1 ASPHD1 ASXL2 ATF1 ATF4 ATF7 ATG101 ATG4B ATG9A ATM ATOX1 ATP11A ATP13A1 ATP23 ATP2C1 ATP5MG ATP5MK ATP5PF ATP6V0E1 ATP6V1G2 ATP8A1 ATP9A ATRX ATXN1 ATXN7L3B AURKC AUTS2 B3GAT1 B3GNT9 B4GALT6 BABAM2 BACE1 BACE2 BATF3 BBIP1 BCAT1 BCAT2 BCDIN3D BCL11A BCL2 BCL6 BCL7A BCLAF1 BCO2 BCR BDH2 BEND6 BET1 BICD1 BICD2 BIN3 BIRC2 BIRC3 BLNK BLZF1 BMP7 BMPER BMPR1A BMS1 BNIP1 BNIP2 BNIP3 BNIPL BOD1 BOP1 BPHL BRD10 BRD2 BRD7 BRD8 BRINP2 BRIP1 BRPF1 BRSK1 BSN BTBD16 BTG1 BTN2A1 BTN3A2 BTN3A3 BUB3 C10orf88 C11orf87 C12orf56 C14orf93 C17orf58 C19orf38 C1QTNF6 C1orf105 C1orf159 C1orf226 C20orf96 C21orf91 C2CD2 C2CD3 C4orf36 C5AR1 C7orf25 C9orf40 CA11 CAB39L CABYR CACNA1C CACNA1E CACNA2D4 CACNB4 CALCB CAMK2A CAMKMT CANT1 CAPN13 CAPN15 CAPN7 CAPN9 CAPS CARNS1 CASK CAST CATSPERB CBX5 CCDC110 CCDC121 CCDC124 CCDC125 CCDC136 CCDC137 CCDC174 CCDC175 CCDC183 CCDC196 CCDC34 CCDC7 CCDC71 CCDC81 CCDC85A CCDC86 CCDC88B CCDC90B CCDC9B CCN5 CCNA2 CCNB1 CCNE1 CCNE2 CCNF CCNG1 CCNI CCNI2 CCSER2 CCT2 CCT6A CCT7 CD163L1 CD226 CD276 CD36 CD58 CD96 CDC26 CDC40 CDCA8 CDH1 CDH11 CDH13 CDH4 CDH6 CDIN1 CDK13 CDKL2 CDKN2C CDO1 CDV3 CEBPD CEBPZ CECR2 CENPC CENPN CENPQ CEP15 CEP152 CEP295 CEP350 CEP70 CERCAM CERK CES5A CETN3 CFAP263 CFAP53 CFAP54 CFAP68 CFAP69 CFAP96 CGAS CGREF1 CHCHD1 CHCHD4 CHCHD5 CHCHD7 CHD1 CHD2 CHD6 CHD9 CHDH CHEK2 CHMP2B CHPF2 CHRFAM7A CHRNA5 CHST7 CHTF8 CHURC1 CIAO2B CISD2 CKMT1A CLCN2 CLCN4 CLCN7 CLDN14 CLDN15 CLK2 CLK4 CLN6 CLPB CLPTM1 CLPTM1L CLU CLUL1 CLVS1 CMPK1 CNBP CNIH4 CNKSR1 CNN2 CNOT2 CNOT3 CNOT4 CNOT6L CNTD1 CNTLN CNTNAP3 COA5 COBL COG2 COG6 COL18A1 COL6A1 COLGALT1 COMMD2 COMMD4 COMMD5 COMMD6 COPA COPS2 COPS9 COQ8A CORO2A CORO2B COX17 COX6C COX7C CPAP CPD CPED1 CPNE9 CPOX CPXM2 CRACDL CRAMP1 CRB2 CRBN CREBBP CREBRF CREG2 CRIM1 CRK CRNKL1 CRTAC1 CRYBG3 CRYGS CSNK1G1 CSPP1 CSRNP3 CSRP2 CSTF2T CTBS CTDP1 CTNNA2 CTNNAL1 CTNNB1 CTNNBL1 CTSH CTSK CTU1 CUEDC1 CUL7 CUZD1 CWC15 CWC22 CWF19L2 CXADR CXXC1 CYB561D1 CYB5R4 CYRIA CYTH1 DAB2IP DAGLA DAP DCAF17 DCAF4L1 DCAF5 DCN DCTD DCUN1D1 DCUN1D5 DCXR DDIT4 DDOST DDX17 DDX21 DDX23 DDX27 DDX39A DDX3X DDX3Y DDX4 DDX60 DEAF1 DEF8 DENND1A DENND5A DEPDC1B DEPDC4 DERL1 DESI2 DFFB DHCR24 DHDH DHRS4L2 DHX34 DHX40 DHX9 DIAPH1 DICER1 DIP2C DLAT DLEU7 DLG2 DNA2 DNAH1 DNAH11 DNAH12 DNAH2 DNAH3 DNAI2 DNAJC21 DNAJC22 DNAJC28 DNAJC3 DNAJC8 DNASE1L2 DNER DNTTIP2 DOCK2 DOCK7 DOK1 DPF3 DPH3 DPYSL4 DRC10 DRICH1 DTX3 DTYMK DUSP12 DYNLRB1 DYNLT2 DYRK1A DYRK3 E2F4 E2F5 ECI1 EDEM3 EDRF1 EED EEFSEC EFCAB10 EFCAB11 EFCAB3 EFHD1 EGLN1 EHBP1 EHBP1L1 EIF1 EIF1AD EIF2S2 EIF3F EIF3H EIF4EBP2 EIF4G1 EIF5 ELAVL1 ELFN2 ELK1 ELK4 ELL2 ELMOD2 ELOA ELOB EML4 EMSY ENSA ENTPD3 ENY2 EPAS1 EPB41L2 EPC2 EPHA3 EPHX1 EPN2 EPRS1 EPS8 ERBB2 ERBB3 ERCC6 ERCC6L2 ERLEC1 ERP44 ESD ESRRG ETAA1 ETS1 ETV4 EVI2A EVI5L EWSR1 EXOC6B EXOSC5 FA2H FAAP20 FAM117A FAM117B FAM120B FAM133A FAM133B FAM13A FAM13C FAM149B1 FAM151B FAM171A1 FAM171B FAM174A FAM178B FAM185A FAM227A FAM53A FAM8A1 FAM91A1 FAN1 FANCC FANCF FANK1 FAP FAR1 FAR2 FARP2 FAT1 FBN1 FBXL20 FBXL6 FBXL8 FBXO11 FBXO34 FBXO36 FBXO5 FBXO7 FBXW12 FBXW5 FDX1 FERMT2 FERRY3 FGF1 FGF9 FGFR1OP2 FHIP2B FHL2 FIBP FKBP2 FKBP3 FKTN FLNB FMO5 FNBP1 FNBP1L FNDC7 FNTB FOXK2 FOXO4 FRG1 FRMD4B FRYL FSD1 FSTL3 FTL FTSJ1 FTSJ3 FUBP1 FXYD3 FXYD7 FYTTD1 FZD9 G0S2 GAB2 GABPA GABRG3 GABRR2 GAK GALK2 GALNT16 GALNT3 GALNT6 GAS2L1 GATC GBF1 GBP2 GCC1 GCFC2 GDAP1 GDE1 GDI2 GDPD5 GET3 GFM2 GFOD1 GFPT1 GFRA2 GGA1 GGT1 GID8 GIN1 GINS3 GIPC2 GLB1L3 GLCCI1 GLCE GLDN GLIPR2 GLIS1 GLT1D1 GLUD2 GMFB GMNN GNA13 GNAI3 GNAQ GNB1L GNB3 GNG7 GNL3L GNPDA2 GNPTG GNRH1 GOLM1 GON7 GPATCH11 GPC4 GPD1 GPD2 GPHN GPKOW GPN3 GPR108 GPR137 GPR146 GPR156 GPR19 GPR37L1 GPR75-ASB3 GPRASP1 GPRASP3 GRAMD2B GREB1L GRID1 GRIN2A GRIN3A GRK2 GRK5 GSN GTF2A2 GTF2E1 GTF2F2 GTF2I GTF3A GTF3C3 GTPBP6 GTPBP8 GUF1 GULP1 GYS2 H2AX H2BC11 H3C6 HACL2 HAPLN4 HBP1 HBS1L HCFC1 HCRT HDAC10 HDAC3 HDGF HDHD3 HDLBP HDX HEBP2 HECA HECTD2 HECW2 HELLS HEMK2 HEPACAM HERC3 HERC4 HERC5 HERPUD1 HEY2 HHIP HIBCH HIC2 HID1 HIGD1C HINT3 HK2 HMBOX1 HMGB2 HMOX1 HNRNPF HNRNPH3 HOMER2 HPN HPRT1 HPS1 HPS5 HR HS3ST4 HS6ST1 HS6ST2 HS6ST3 HSD3B7 HSF5 HSP90B1 HSPA1A HSPA9 HSPB8 HSPB9 HSPE1 HTR3B HYCC1 HYOU1 IARS1 ICE1 ICOSLG IDUA IFI27 IFI27L2 IFIH1 IFT140 IFT172 IFT81 IFTAP IGDCC3 IGF2R IGFL4 IK IKBKB IKZF2 IKZF5 IL17RB IL1RAP IL1RAPL1 IL20RB IL5RA IL6ST IMPDH2 IMPG2 ING1 ING2 ING3 ING5 INPP1 INPP4A INPP5F INSIG2 INTS4 INTS6 INVS IPCEF1 IPO5 IQCN IQSEC1 IRAK1BP1 IRF7 ISCA1 ITFG1 ITFG2 ITGA7 ITGAV ITGB3BP ITSN2 IVNS1ABP JADE2 JAM2 JAZF1 JKAMP JMY JPH1 JPT2 JRKL JTB KAT2A KAT6A KAT6B KATNIP KBTBD11 KCNAB3 KCNE1 KCNH1 KCNH8 KCNIP3 KCNJ14 KCNK6 KCNN3 KCNQ2 KCTD10 KCTD2 KCTD21 KCTD3 KCTD4 KCTD6 KCTD8 KDM5A KDR KEAP1 KHNYN KIAA0586 KIAA0825 KIAA1586 KIAA1755 KIF13A KIF1C KIF5B KIF5C KIN KIZ KLC2 KLHDC2 KLHL21 KLHL24 KLHL31 KLHL35 KLK14 KLRG1 KMT2E KPNA5 KPTN KRIT1 KRT10 KTN1 L3HYPDH LACC1 LACTB2 LAMA2 LAMA5 LAMC3 LAMP5 LAMTOR4 LARP7 LARS1 LATS2 LCLAT1 LCOR LDB3 LDLRAD4 LEAP2 LENG1 LEO1 LEPROTL1 LGALS3BP LGALS9 LGR4 LHFPL2 LIG4 LIPA LIPC LLPH LMCD1 LMOD1 LMTK1 LMTK3 LNPEP LNX1 LONRF1 LPAR1 LPCAT1 LPIN1 LPIN2 LRCH2 LRIF1 LRIG3 LRP2BP LRP6 LRRC1 LRRC37B LRRC4B LRRC4C LRRC58 LRRC59 LRRC63 LRRIQ3 LRRN1 LSG1 LSM10 LSM7 LTV1 LY96 LYG1 LYPD1 LYRM2 LYSMD3 LYST MAEA MAGI1 MAIP1 MAML2 MAML3 MAN1A2 MAN2A1 MANEA MAP1LC3B MAP2K4 MAP3K13 MAP3K20 MAP3K7 MAP4 MAP7 MAP7D2 MAPK10 MAPK1IP1L MAPK6 MAPKAPK3 MAPRE2 MARCHF6 MARCHF8 MAT2A MAT2B MBD1 MBIP MBOAT2 MBP MCAM MCM7 MCMDC2 MCOLN1 MCPH1 MCRIP2 ME2 MED20 MED30 MEF2A MEF2C MEGF10 MEIS2 METTL13 METTL15 METTL18 METTL26 METTL2B METTL5 MEX3A MFAP1 MFSD12 MGAM MIA3 MICALL1 MID1IP1 MID2 MIEN1 MIER3 MIMS1 MINAR1 MIPOL1 MISFA MKLN1 MKNK2 MKRN2 MLH1 MLIP MLKL MLLT1 MN1 MNAT1 MND1 MOB3B MOG MORC4 MORF4L1 MORF4L2 MPC1 MPLKIP MPND MPST MPZL1 MRM3 MRPL21 MRPL41 MRPL47 MRPL50 MRPL52 MRPL58 MRPS15 MRPS16 MRPS18C MRPS30 MRPS31 MRPS33 MRPS34 MRPS9 MSANTD1 MSANTD3 MSH6 MSL2 MSL3 MSS51 MT-CO1 MTA2 MTDH MTF1 MTFR1 MTHFD2L MTIF2 MTM1 MTMR6 MTMR7 MTRF1 MTX2 MXD1 MXRA7 MYBPHL MYCBP2 MYH10 MYL6B MYLK MYLK4 MYO16 MYO1C MYO1D MYO3B MYO7A MYPOP MYRF N4BP2L2 NABP1 NACA NACA2 NAPB NAPSA NARS1 NASP NAV1 NBEA NCALD NCAM1 NCOA4 NCOA5 NDFIP2 NDRG1 NDRG2 NDST3 NDUFAF4 NDUFB4 NDUFB6 NDUFC1 NDUFC2-KCTD14 NDUFV2 NECAB1 NEDD4 NEK3 NEK4 NEMP2 NETO1 NETO2 NEU1 NEURL1 NEURL1B NEXN NF1 NFATC2 NFE2L1 NFIL3 NFKB1 NFKB2 NFKBIA NFKBIZ NFXL1 NHLH1 NHS NINJ2 NIPSNAP1 NKAPL NLGN1 NLGN2 NLN NLRC5 NMT1 NOAZFP NOC3L NOL8 NOLC1 NOP14 NOP16 NOP53 NOP56 NOSIP NPAT NPIPA8 NPLOC4 NPRL2 NPTX2 NPY1R NR1D1 NR1H2 NR3C1 NRIP1 NRXN3 NSA2 NSL1 NT5DC2 NTHL1 NTN4 NUDC NUDCD1 NUDT16L1 NUDT9 NUFIP1 NUPR1 NWD1 NXF1 NXN OBSCN OGFOD3 OGFRL1 OGT OPALIN OPHN1 OPLAH OPTN ORAI1 ORC4 OSTC OTUB1 OTUD1 OXR1 OXTR P3H3 PABPC1 PABPC3 PADI2 PAFAH1B1 PAK1 PAK2 PALM PALM2AKAP2 PAM16 PAN2 PANK3 PANK4 PAPPA PARD3 PARD6B PARP1 PARPBP PASK PATL1 PAXX PCBP1 PCBP4 PCDH18 PCDHB2 PCGF1 PCGF5 PCID2 PCMTD1 PCNP PCP4 PCSK1 PDCD10 PDCD6 PDE4B PDE6D PDE8A PDIA2 PDIA4 PDIA5 PDIA6 PDP2 PDRG1 PDXK PELI1 PEPD PEX12 PGAP1 PGAP3 PGBD2 PGBD4 PGRMC2 PHF14 PHF20L1 PHF21A PHF21B PHF6 PHGDH PHLDA1 PHLDB1 PHLPP2 PHYH PHYKPL PI15 PIAS1 PIEZO1 PIGA PIGP PIGT PIK3C2B PIK3C3 PIK3IP1 PIKFYVE PIP4P2 PITPNA PITPNB PITPNC1 PIWIL2 PIWIL4 PKN2 PLA2R1 PLAAT5 PLAGL2 PLB1 PLCL2 PLEC PLEKHA1 PLEKHA3 PLEKHA7 PLEKHG3 PLEKHH1 PLEKHH3 PLET1 PLK1 PLLP PLPP1 PLPP3 PLPP4 PLS3 PLXND1 PMS1 PNMA6A PNPLA7 PNPLA8 PNPO POC1B PODXL2 POGK POLD1 POLE3 POLE4 POLK POLR1D POLR2F POLR2I POLR2J POLR2L POP4 POPDC3 POR POU2AF3 PPFIA2 PPHLN1 PPIL4 PPM1E PPM1G PPM1K PPM1M PPP1CA PPP1R10 PPP1R11 PPP1R16B PPP2R2B PPP2R3C PPP3CB PPP4R2 PPP5C PPP6R3 PRDM15 PRDM6 PRELID3A PRH1 PRIM1 PRKAA2 PRKCB PRKDC PRKG1 PRKRA PRMT2 PRMT3 PRNP PRPF31 PRPF38A PRPF40A PRR14L PRR18 PRRC2C PRSS3 PRUNE2 PSAP PSMA4 PSMB4 PSMC3IP PSMC5 PSMD6 PSME2 PSME3IP1 PSMG3 PSTK PTAFR PTBP1 PTBP2 PTCD2 PTCHD4 PTGDS PTGR3 PTK2 PTK2B PTP4A2 PTPN2 PTPN21 PTPN7 PTPRD PTPRU PUM2 PUM3 PURA PUS3 PUS7 PWWP2A PWWP3B PYCR1 PYGL PYGO2 PYROXD2 PYURF QSOX2 R3HCC1 R3HDM1 RAB10 RAB11FIP2 RAB14 RAB21 RAB27A RAB39B RAB3GAP1 RAB3IL1 RAB4A RAB9A RABGAP1L RABIF RAC3 RACK1 RAD18 RAD21 RAD51B RAD54L RAE1 RALBP1 RALGAPB RANBP2 RANBP3 RAP1A RAP1GDS1 RAPGEF1 RASAL1 RASGRF1 RB1 RBAK-RBAKDN RBBP6 RBIS RBM11 RBM15 RBM18 RBM23 RBM28 RBM48 RBPJ RCBTB2 RCC1 RCHY1 RCOR2 REEP1 RELN RENBP REP15 RERE RERG RETREG2 REXO2 REXO4 RFC3 RFC4 RFESD RFNG RFTN2 RFX7 RFXAP RHBDD1 RHBDD3 RHBDL1 RHOBTB3 RHOF RHOU RIC8A RIC8B RIDA RIMOC1 RINL RIOK1 RIPOR3 RIPPLY2 RLIM RMDN2 RNASEH2C RNF10 RNF103-CHMP3 RNF113A RNF122 RNF123 RNF130 RNF144A RNF169 RNF181 RNF207 RNF217 RNF220 RNF40 ROCK1 ROCK2 ROGDI RORB RPAP3 RPF1 RPL11 RPL12 RPL23 RPL24 RPL28 RPL31 RPL35 RPL36 RPL36AL RPL37 RPL6 RPL7 RPL7A RPL8 RPL9 RPLP2 RPP14 RPP25 RPS11 RPS12 RPS15 RPS15A RPS17 RPS19BP1 RPS20 RPS21 RPS23 RPS24 RPS27L RPS29 RPS3A RPS6KA3 RPS6KA5 RPS7 RPS8 RPSA RPUSD1 RRAD RRAGD RRAS RRP15 RSAD1 RSBN1L RSF1 RSL1D1 RSL24D1 RSPO4 RTF2 RTL6 RTN4 RTRAF RUFY3 RUNX1 RUVBL2 SACS SALL1 SALL3 SAMD4B SAP25 SAP30 SARAF SARS2 SAYSD1 SBNO1 SBNO2 SCAF4 SCAPER SCCPDH SCD5 SCG3 SCMH1 SDAD1 SDCCAG8 SDF2L1 SDHA SDHAF3 SDR39U1 SEC22B SEC61A1 SEC61G SECISBP2L SELENOP SEMA4B SEMA4G SEMA5A SENP8 SEPTIN8 SEPTIN9 SERBP1 SERF2 SERINC5 SERPINB8 SERPINB9 SERPINH1 SERPINI1 SERTAD1 SERTAD2 SERTAD4 SESN2 SETBP1 SETMAR SF3A1 SF3B1 SF3B2 SFMBT2 SFPQ SFT2D3 SGCD SGIP1 SGK2 SGK3 SGO1 SGSH SH2B3 SH2D6 SH3BGRL SH3GLB2 SH3YL1 SHISA5 SHKBP1 SHMT2 SIDT1 SIGIRR SIM2 SIPA1 SIPA1L1 SIRAL1 SIRT4 SKI SKIC2 SLC10A1 SLC15A2 SLC16A2 SLC16A4 SLC17A6 SLC1A1 SLC22A17 SLC22A23 SLC22A5 SLC24A2 SLC25A1 SLC25A19 SLC25A23 SLC25A27 SLC25A28 SLC25A32 SLC25A35 SLC25A41 SLC26A7 SLC26A9 SLC29A3 SLC2A1 SLC2A6 SLC30A6 SLC35F3 SLC36A4 SLC39A14 SLC3A2 SLC43A1 SLC45A2 SLC47A1 SLC48A1 SLC52A2 SLC5A6 SLC6A1 SLC9B2 SLCO3A1 SLF1 SLIT2 SMAD5 SMAD9 SMARCA2 SMARCAD1 SMC3 SMC5 SMCO4 SMCR8 SMIM10L1 SMIM10L2A SMIM13 SMOX SNAP23 SNAPC3 SNCA SNRNP27 SNRPF SNRPG SNX13 SNX2 SNX22 SNX25 SNX9 SOAT1 SON SORBS1 SORD SORL1 SORT1 SOX10 SOX15 SOX30 SOX4 SP110 SPACA6 SPAG1 SPARCL1 SPATA17 SPATA9 SPATS2L SPDYA SPDYE1 SPEN SPHK2 SPMIP10 SPMIP6 SPOUT1 SPP1 SPRED3 SPRYD4 SPRYD7 SPTBN2 SRCIN1 SREK1IP1 SRFBP1 SRP19 SRPK1 SRPRB SRSF10 SRSF3 SRSF4 SS18 SS18L2 SSB SSH2 SSX2IP ST3GAL5 ST7L ST8SIA5 ST8SIA6 STAG2 STARD7 STAT5A STAU2 STIL STK17B STK25 STK32A STK38 STMN1 STOM STOX2 STRADA STX7 SUCLG2 SUPT20H SUPT4H1 SURF1 SURF2 SURF6 SUSD6 SVEP1 SVIP SVOP SYNE2 SYNJ2BP-COX16 SYT14 SYT16 SYTL4 TACC1 TAF10 TAF12 TAF13 TAF4 TAF6L TAF7 TAFA2 TANC1 TANK TAOK1 TARS1 TASOR TASOR2 TATDN1 TAX1BP1 TBC1D13 TBC1D15 TBCD TBPL1 TBX6 TCAF2 TCAIM TCAP TCEAL4 TCEANC TCEANC2 TCF7L2 TCOF1 TCP10L TCP11L2 TDP2 TENM2 TENM3 TENT4B TESK1 TEX14 TEX30 TFAM TFE3 TGFB2 TGFBR1 TGFBR2 TGIF1 THAP1 THAP2 THAP3 THAP9 THOC3 THUMPD2 THY1 TIE1 TIGD2 TIGD4 TIMM21 TIMM22 TIMM44 TIMM9 TJP1 TLE4 TM9SF2 TMC4 TMCC2 TMCC3 TMED3 TMED7-TICAM2 TMEM106C TMEM108 TMEM109 TMEM125 TMEM129 TMEM140 TMEM161A TMEM165 TMEM167B TMEM171 TMEM178A TMEM179 TMEM182 TMEM184B TMEM184C TMEM214 TMEM216 TMEM217 TMEM229B TMEM235 TMEM240 TMEM242 TMEM243 TMEM245 TMEM273 TMEM45A TMEM54 TMEM63A TMEM68 TMEM69 TMEM79 TMF1 TMLHE TMPO TMSB4X TMT1A TMUB1 TMX1 TNFRSF19 TNFRSF25 TNFSF13B TOLLIP TOM1 TOP1 TOP3B TOR1AIP2 TP53TG5 TPD52L1 TPGS2 TPH1 TPK1 TPM2 TPMT TPP2 TPRKB TPTE TRAF1 TRAF2 TRAF3IP3 TRAF6 TRAK2 TRAM2 TRAPPC10 TRAPPC5 TRAPPC8 TRAPPC9 TREH TRIM11 TRIM16 TRIM2 TRIM28 TRIM44 TRIM52 TRIM59 TRIM61 TRIP11 TRMT11 TRMT13 TRO TRPV4 TRUB1 TSC22D2 TSEN15 TSEN2 TSGA10 TSLIG2 TSNARE1 TSPAN10 TSPAN15 TSPAN17 TSPAN18 TSPAN3 TSPAN4 TSPYL2 TTC39B TTC39C TTC7A TTC7B TTYH3 TUBA1C TULP4 TUT4 TWNK TXLNA TXLNG TXNL4B TYMS TYW2 TYW3 U2AF2 UBE2A UBE2G2 UBE2I UBE2Q1 UBE2R2 UBE4A UBQLN1 UCHL1 UCHL3 UCHL5 UCKL1 UCP3 UQCR11 USP15 USP35 USP38 USP48 UTP3 UVRAG UXT VAPA VCF2 VCPIP1 VPS37A VPS41 VPS8 VSIG10L VTA1 VTI1A VTI1B VWA3B VWC2 VWF WAC WASHC2A WASHC4 WASHC5 WDFY3 WDR26 WDR36 WDR45 WDR49 WDR5 WDR53 WDR5B WDR62 WDR74 WDR76 WDSUB1 WFDC2 WIZ WWC2 XAB2 XKR6 XPO6 XPO7 XRN2 YAE1 YBX1 YEATS2 YIPF1 YIPF7 YLPM1 YOD1 YPEL3 YPEL5 YTHDC1 YY1 ZBED11 ZBED4 ZBTB11 ZBTB34 ZBTB37 ZBTB41 ZBTB44 ZBTB7A ZC3H15 ZC3H7A ZCCHC2 ZCCHC8 ZDHHC11B ZDHHC13 ZDHHC20 ZDHHC3 ZDHHC9 ZFAND2A ZFAND6 ZFP3 ZFTRAF1 ZFYVE27 ZGLP1 ZIM2 ZMAT5 ZMYND10 ZMYND12 ZMYND19 ZNF106 ZNF117 ZNF121 ZNF143 ZNF146 ZNF154 ZNF155 ZNF160 ZNF181 ZNF182 ZNF185 ZNF202 ZNF221 ZNF230 ZNF24 ZNF260 ZNF281 ZNF292 ZNF3 ZNF32 ZNF320 ZNF335 ZNF337 ZNF34 ZNF347 ZNF354B ZNF397 ZNF415 ZNF420 ZNF444 ZNF460 ZNF462 ZNF473 ZNF493 ZNF510 ZNF524 ZNF536 ZNF543 ZNF546 ZNF549 ZNF557 ZNF568 ZNF570 ZNF613 ZNF614 ZNF622 ZNF623 ZNF627 ZNF646 ZNF680 ZNF692 ZNF701 ZNF746 ZNF761 ZNF766 ZNF770 ZNF771 ZNF782 ZNF808 ZNF829 ZNF830 ZNF839 ZNF845 ZNF850 ZNF879 ZNF891 ZNF92 ZNHIT1 ZPR1 ZSCAN16 ZSCAN20 ZSCAN22 ZSWIM9 ZWILCH ZXDB

Column: 41467_2023_37437_MOESM16_ESM.xlsx-a_ADADvsCO_geneOverlaps-IN
Caption: patterns of shared dysregulated genes across cell types (Supplementary Fig. 5 and Supplementary Datasets **13**)  Supplementary Dataset 13
Genes (128): AKAP11 ANO6 APOOL AREL1 ATP6V0D1 BBLN BBS10 BCL2L11 BLTP3A BROX BSG C14orf132 CACNA1I CALN1 CDHR3 CEBPB CEP126 CHRDL1 CNTN1 CPLX3 CPNE6 CXCL14 DACH1 DCAF1 DCHS2 DOCK9 DOK6 DONSON EEPD1 ELAVL4 ESF1 ETV5 EYA4 FAF1 FGF13 FOSL2 FOXO1 FSTL5 GABRA4 GABRA5 GPR12 GPR27 GRIK4 GRINA H1-10 HDGFL3 HIVEP2 HMBS HSPA13 HTR2C INAFM1 KCNA2 KCTD12 KLHDC4 LAMTOR1 LIN7A MAP1A MAPK8IP1 MBOAT7 NCDN NDUFAF2 NFIA NFX1 NMNAT1 NRIP3 NRXN2 NTNG1 NUDT11 PACSIN1 PCSK1N PHACTR3 PHF2 PI4KA PIP5K1C PLPPR2 PNMA8A PRKAR2B PRRT1 PRUNE1 PSMD10 PTPA PXK RASGRF2 RBFOX2 RHBDD2 RIF1 RIMS3 RNFT2 RPS2 SBDS SBK1 SDHC SEPTIN10 SFI1 SLC27A1 SLC32A1 SLC35F4 SLC6A8 SLITRK4 SPRED2 SPRYD3 SRPK2 SSTR2 SYN1 SYNE1 SYNGAP1 TAF4B TEFM TEX15 TLE3 TMEM132D TMEM25 TMTC2 TOX TPM3 TRMO TSPYL1 UBTF USF2 VSTM2L XYLB YWHAG ZCCHC12 ZFR2 ZNF329 ZNF385A ZNF439 ZNF519

Column: 41467_2023_37437_MOESM16_ESM.xlsx-a_ADADvsCO_geneOverlaps-EN
Caption: patterns of shared dysregulated genes across cell types (Supplementary Fig. 5 and Supplementary Datasets **13**)  Supplementary Dataset 13
Genes (279): ACACA ADCYAP1 ADM5 ADRA2A ADRA2C AFAP1 AKR1B1 AKR7A3 ALDH1L1 ANKEF1 AP1S3 APLF ARAP1 ASCC2 ASIC1 ASIC4 ATAD3A ATP7B ATR AZU1 BCL2L2 BDNF BMPR1B C16orf89 CADM3 CAT CAVIN4 CBARP CCDC142 CCDC171 CCDC178 CD81 CDC14A CDCP1 CELF4 CHADL CHAF1B CHFR CHID1 CHKA CHST2 CLTB CNPY4 COG8 COL20A1 DCK DEF6 DGKD DIAPH2 DLK2 DMGDH DMRTC1B DRC1 DUSP4 DYNLT5 ECHDC1 EDDM13 EHD1 EIF1AX ELAC2 EME2 ENDOV ENHO EPHA10 EPHX2 ERCC1 EVI5 FAM222A FAM78A FAM78B FANCG FBXW7 FFAR4 FGF7 FOXO6 FRMD6 FSIP2 FTCD FYCO1 G6PC3 GABARAP GABARAPL2 GAS2L3 GBA1 GCKR GIT2 GJB6 GMDS GOLT1B GPATCH2 GRAMD1A GRIA3 GRIN2C GRIPAP1 GRK6 GTF2H1 GYG2 H1-4 HACD1 HAPLN3 HARS1 HCRTR2 HIF3A HSD17B12 HTR4 IL6R INPP5B JUN KBTBD6 KCNG3 KCNH6 KCNJ9 KCNK12 KCNK4 KCTD13 KIF21B KIF9 LAMB2 LAT LATS1 LDB2 LIN28B LIN52 LITAF LMF2 LRP5 LRRIQ4 MAK16 MAP3K6 MED16 METTL22 MINDY1 MLXIPL MMP15 MPPED2 MS4A13 MSANTD3-TMEFF1 MTARC2 MTOR NALF2 NBL1 NCAPH2 NES NGB NHERF1 NKD1 NOD1 NOP2 NOX4 NPIPB13 NR4A3 NUDT4 NUP93 OPRK1 ORAI2 OSMR PAFAH1B3 PAK3 PCDH10 PCDHB14 PCDHB4 PCED1B PCNX2 PCSK5 PCYT1A PDZD2 PEBP4 PECAM1 PFKFB1 PI16 PIF1 PKD1 PLAG1 PLCE1 PMS2 PNKP POLR2E POLR3C PPP1R1A PPP1R9A PRDM5 PRIMA1 PRLR PRPS1 PTCH2 PTPN9 PUS1 PXYLP1 RAB1B RAB3D RCAN3 RELB RGL1 RGP1 RGPD8 RIN1 RIN3 RNF19B RNF5 ROMO1 RPRM RSPO3 RTP5 SAMD13 SCIMP SEMA7A SGCZ SGTA SH3RF2 SHISA4 SLC12A8 SLC16A10 SLC16A6 SLC17A5 SLC25A29 SLC38A7 SLC60A2 SLC68A1 SLC6A13 SLC6A20 SMN2 SMYD1 SMYD3 SNN SNTB2 SNTG1 SOBP SOHLH1 SOX6 SPATA31H1 SPMIP7 STAC3 STN1 SUGP1 SUPT3H TAP1 TBC1D3L TEC TENM1 TFEB TGOLN2 TIGD5 TMC5 TMEM132E TMEM203 TMEM86B TRAF3 TRIM25 TRMT1 TSC22D3 TSLIG1 UBE2QL1 USP18 VCL VWA5B2 WDR97 WIPF2 WNK3 WNT2 WNT4 WWC1 WWC3 YBEY ZBTB45 ZCCHC9 ZFAND4 ZFPM2 ZNF16 ZNF18 ZNF235 ZNF254 ZNF280C ZNF441 ZNF488 ZNF490 ZNF541 ZNF587 ZNF596 ZNF691

Column: 41467_2023_37437_MOESM16_ESM.xlsx-a_ADADvsCO_geneOverlaps-Mic
Caption: patterns of shared dysregulated genes across cell types (Supplementary Fig. 5 and Supplementary Datasets **13**)  Supplementary Dataset 13
Genes (281): ABCA7 ABHD12 ACTN1 ADAMTS17 ADAMTS19 ADAP2 ADARB1 ADGB ADGRA2 ADPRM AIFM2 AKAP8L ALDH1A2 AMMECR1 ANTXR1 AP1G2 AP1S1 ARHGAP10 ARHGAP4 ARL14EP ARL5C ARMH3 ARPC3 ASB16 ATOH8 B3GALT4 B4GALT1 BIN2 BTBD7 BTN3A1 C1RL CAPZB CCDC186 CCDC85B CCDC88A CCNG2 CCNL1 CD4 CD9 CDC42SE1 CDC42SE2 CDK17 CDK6 CEP120 CERS6 CFAP74 CHGB CHIT1 CHST1 CHSY3 CLOCK CMTM4 CNIH2 CPEB2 CSF2RA CSF3R CSTPP1 CTIF CXXC5 CYB561 CYP19A1 CYP2S1 CYTH4 DBF4 DCTN4 DDB2 DEGS2 DENND4A DGKE DGKH DNAH17 DOC2A DPP4 DUSP10 EAF2 ELMO2 ELOVL5 EPS15 ETS2 F11R FAM107B FAM177B FARP1 FCHSD1 FEM1C FGFR1 FLT1 FNDC3B FUT8 GABRD GIMAP2 GIMAP7 GLIPR1L1 GLS2 GMFG GOLIM4 GPR132 GPR153 GXYLT2 HACD2 HAVCR2 HFE HNMT HSD17B4 IGF1 IGF2BP3 IGSF21 IKZF3 IL18 IL27RA INTS7 ITGA9 ITGB1 ITPK1 IWS1 JOSD2 KATNAL2 KCNQ3 KCTD5 KDM8 KLF8 LCP1 LDAF1 LGALS3 LONRF3 LST1 LYN MAGEF1 MAP4K1 MAPK13 MARCHF3 MAX MBD5 MCC METTL27 MFSD2A MICB MILR1 MITF MKNK1 MNDA MORC3 MRO MSANTD4 MSH4 MSN MTUS1 MVB12B MYH9 MYO1E N4BP1 NAB2 NAIP NBPF1 NCKAP1L NEK10 NEXMIF NINL NPC1 NR6A1 NSUN5 NUDT14 OSCP1 OSGIN2 PAQR7 PCLO PCNT PDLIM5 PDLIM7 PEX13 PHACTR2 PHF1 PHTF2 PIK3CD PKD1L3 PLAT PLCB2 PLEKHA5 PLIN2 POLR1G POMC PPARG PPM1L PPP1R14C PPP1R15A PPP1R3F PPP3CC PRDM11 PRKCA PRRC2B PSPN PTGER4 PTPRB PXDC1 R3HDM2 RAB11A RAC1 RAP1GAP2 RAPGEF4 RGCC RGL3 RGS4 RNF19A RRAGB SAMHD1 SCARB2 SH3GLB1 SHLD1 SIKE1 SINHCAF SKAP2 SLC11A2 SLC25A12 SLC35F5 SLC41A1 SLC43A2 SLFNL1 SLIT1 SMC6 SMIM35 SNTB1 SNX29 SNX30 SPINDOC SPOPL SPTBN5 SRGAP2 SRGAP3 STING1 STK40 STOML1 STPG2 STXBP3 SULT4A1 SUPT7L SYCP2 TBCK TES TK2 TMEM131 TMEM163 TMEM169 TMEM39B TRAK1 TRANK1 TRIO TSHZ3 TTC28 TULP3 TWIST2 UBAP1L UBE2D4 UFD1 UNC93B1 UPF1 VARS2 VIM VPS13B VPS26B VPS51 WDR6 WIPF3 WWOX ZBTB2 ZC3H12A ZC3H13 ZC4H2 ZDHHC18 ZDHHC19 ZEB1 ZFHX2 ZFP69B ZFYVE28 ZHX2 ZKSCAN8 ZNF366 ZNF579 ZNF652 ZNF76 ZNRF2 ZYX

Column: 41467_2023_37437_MOESM16_ESM.xlsx-a_ADADvsCO_geneOverlaps-Astro
Caption: patterns of shared dysregulated genes across cell types (Supplementary Fig. 5 and Supplementary Datasets **13**)  Supplementary Dataset 13
Genes (896): AADAT AASDH AASS ABCA12 ABCB9 ABCC11 ABHD8 ACADSB ACO1 ACO2 ACTR5 ADAM28 ADAMTS18 ADAP1 ADCY5 ADGRG2 ADK ADPGK AFF1 AFG3L2 AGA AGAP9 AHCYL1 AHNAK2 AIFM3 AJAP1 ALDH6A1 ALG6 ALG9 ALKBH1 ALS2CL AMOTL2 ANAPC2 ANKDD1A ANKRD2 ANKRD36 ANKRD36B ANKRD65 ANKRD9 ANKZF1 ANP32E ANXA7 AP2A1 APBB3 APH1A APMAP APPL1 ARHGAP33 ARHGAP35 ARID5B ARL3 ARL8A ARMC2 ARMCX3 ARMH1 ARNT ASAH1 ASTE1 ATAD2 ATG2A ATL2 ATP2B4 ATRIP AVPI1 AXDND1 AXIN2 B4GALT4 BAZ1B BBS7 BCAR1 BCL2L14 BEST3 BHLHE40 BIN1 BIRC6 BLID BLMH BMAL1 BMP2K BRD3 BRMS1 BTG2 C12orf42 C12orf43 C17orf100 C19orf44 C1QTNF4 C1QTNF7 C1orf174 C1orf35 C2 C2orf76 C4orf46 C5 C8orf76 C9orf85 CA5B CAAP1 CACNA1H CACNB1 CAD CAMLG CAP2 CAPN10 CASTOR1 CATSPERE CBS CBY3 CCAR1 CCDC102A CCDC14 CCDC15 CCDC150 CCDC163 CCDC170 CCER2 CCN2 CCNDBP1 CCNY CCS CD22 CD46 CDC42 CDC5L CDH19 CDH3 CENPI CEP192 CEP43 CEP57 CFAP119 CFAP70 CGRRF1 CHAF1A CHKB CHMP6 CHP1 CHRNA10 CHST10 CIAO2A CIAPIN1 CINP CLC CLEC12A CLPX CLTA CMTR1 CNGA4 CNNM4 CNOT10 CNOT6 CNTN6 COL16A1 COL4A5 COL8A1 COLGALT2 COLQ COPG1 COQ10A COQ10B CPHXL CPS1 CPSF7 CRB1 CREBL2 CREBZF CRY2 CSE1L CSGALNACT1 CSMD2 CSNK1E CTBP2 CUL4B CUL5 CWC25 CYB5D2 CYFIP1 DAAM1 DBF4B DBR1 DCBLD1 DCP2 DCUN1D2 DDB1 DDI2 DDR2 DDX24 DDX25 DDX42 DDX50 DDX6 DENND2B DERA DGKA DHX32 DIPK1B DIPK1C DIPK2A DIRAS3 DIS3 DISC1 DIXDC1 DLG1 DNAAF10 DNAH8 DNAI1 DNAI3 DNAJC10 DNAJC16 DNAJC4 DNASE1L1 DNHD1 DOK5 DOK7 DOLPP1 DPP10 DPP6 DPP8 DPY19L3 DPYSL5 DSN1 DUSP3 DYNC1LI1 DYNC2LI1 DZANK1 E2F3 ECHDC2 EEIG2 EFEMP2 EGF EID2B EIF2AK3 EIF2B1 EIF3L ELMOD3 ELOVL4 EMC9 EML3 ENAH ENDOU ENKD1 ENO4 EP300 EPHA5 ERBIN ERCC2 ERG28 ERICH6 ERMARD ESCO1 ESR1 ESRRB EVC2 EXO5 EXOSC8 EZH1 FADD FAM149A FAM169A FAM171A2 FAM174B FAM186A FAM20A FAM241B FAM76B FASTKD2 FBXW10 FDPS FEZ2 FHIP1B FHL3 FIGN FILIP1 FNDC10 FPGS FREM1 FRMD5 FUCA1 FZD6 GAGE10 GALNT8 GARNL3 GATD3 GGCT GGNBP2 GIGYF2 GK GLDC GLIS3 GLOD4 GLUD1 GMCL1 GMPR GNAS GNG12 GOLGA6L4 GOPC GP6 GPANK1 GPATCH1 GPATCH2L GPC2 GPR157 GPRC5C GPS1 GRIP1 GSTO2 GTF2A1 GTF2B GTF3C1 GUCD1 GZMM HADHA HADHB HDGFL2 HELZ2 HERC6 HEXB HFM1 HIBADH HIC1 HINFP HIPK2 HIRA HLTF HMGB3 HMGCR HMGCS1 HMGN3 HMGXB4 HOOK3 HPR HS3ST3A1 HSDL1 HYKK ID1 IDH2 IDH3A IFNLR1 IFT27 IFT52 IFT74 IFT88 IL17RE IL20RA IL4R ILRUN INHA INPP5J INTS2 INTS3 INTS6L IQANK1 IQCE IQCM IRAK4 ITGA5 ITGAM ITIH4 JUND KANSL2 KANSL3 KATNB1 KCTD9 KDM1A KDM3B KHDC4 KIF11 KIF24 KLF9 KLHL13 KLHL2 KLHL22 KLHL28 KLHL29 KLHL7 KMT5C KNOP1 KPNA3 KPNB1 KREMEN1 KYAT3 L3MBTL2 LACTB LANCL2 LAPTM4B LARGE1 LCMT1 LCN12 LCNL1 LDAH LDB1 LFNG LIN54 LINC02210-CRHR1 LMBRD1 LMTK2 LRP11 LRRC28 LRRC39 LRRC49 LRRC8A LRRK2 LSM2 LSM6 LTA4H LUC7L3 LYLDT1 MALT1 MANSC1 MAP3K15 MAP3K19 MAP3K3 MAP9 MAPK12 MAPKAPK5 MARF1 MATR3 MAU2 MBD4 MCF2L MCM4 MCM6 MCM9 MDH1B MED6 MED8 MEGF6 MEGF9 MEP1B MESD MFSD8 MGARP MICA MICU2 MINDY2 MIS12 MKRN1 MKS1 MLF1 MLX MLYCD MMD2 MMP28 MNS1 MORN3 MOV10 MRE11 MRGPRF MRPL15 MRPL2 MSH3 MSL1 MST1 MT-ATP6 MT-ND1 MT-ND3 MT-ND4 MTERF1 MTHFD1 MTMR4 MTR MVK MXD3 MYO6 MYO9B MYOT N4BP2L1 NAA25 NAA35 NAAA NANOG NAP1L4 NBPF14 NBPF20 NCOA3 NDE1 NDNF NDRG4 NDUFAF7 NEBL NEMP1 NEU3 NEURL2 NGDN NGLY1 NKAIN1 NKAIN4 NKTR NLRP7 NMD3 NOMO1 NOTUM NOXRED1 NPAS2 NPC1L1 NPIPB3 NPNT NQO1 NRDE2 NREP NRSN2 NSD1 NSDHL NUDT19 NUDT7 NUP133 NUP155 NUP214 NUP37 NUP98 NUS1 NUTF2 ODAD2 ODAPH ODF2 OGDHL OIP5 OPN3 ORAI3 OSBPL5 OVCH1 P4HA1 PACRGL PACS1 PAFAH1B2 PALB2 PALLD PANK1 PAQR4 PARP11 PATL2 PATZ1 PCSK6 PCYT2 PDE1C PDGFRA PDZD8 PEX5 PGF PHF12 PHLDB3 PIAS2 PIBF1 PIK3AP1 PIK3CB PITRM1 PJVK PKIB PLCD4 PLEKHB1 PMFBP1 PNCK PNPLA3 POLA2 POLB POLG2 POLR1E POLR2A POLR3E POMT1 PON1 POP1 PPIE PPIG PPP1R26 PPP6C PRCC PRDM10 PRICKLE2 PRKAA1 PRKCI PRMT9 PROCA1 PRPF38B PRPSAP2 PRSS23 PRTFDC1 PRXL2A PSMD13 PSMG1 PTDSS1 PTPRK PWWP2B PXMP4 PYM1 RAB2B RAB34 RAB5A RABEP1 RABGEF1 RAPH1 RASEF RASGEF1A RASSF3 RASSF4 RBL2 RBM25 RBM39 RBMX2 RCN2 RCOR1 RFWD3 RFX2 RGS22 RILP RIMKLA RIOK3 RLBP1 RMC1 RMI1 RNF121 RNF135 RNF138 RNF149 RNF168 RNF43 ROBO3 RP1 RP2 RRH RRM1 RSPH14 RUFY1 S1PR3 SAMM50 SANBR SAP30L SAT2 SCAP SDC4 SEC14L4 SEC23A SEC31B SEC63 SEH1L SELENOF SELENOI SEMA4A SENP6 SEPSECS SF1 SGSM2 SGTB SH3BGR SH3BP2 SH3PXD2A SH3TC2 SHANK2 SIAE SIN3A SIRT1 SIX4 SLC12A1 SLC12A3 SLC14A2 SLC16A3 SLC20A1 SLC22A4 SLC25A14 SLC25A21 SLC25A26 SLC25A46 SLC27A3 SLC2A4RG SLC35H1 SLC46A3 SLC4A9 SLC67A1 SLC71A1 SLC7A2 SLTM SMYD2 SMYD4 SNIP1 SNORC SNRK SNRNP35 SNRNP40 SNRPA1 SNRPN SOCS7 SOS2 SP1 SPAG7 SPAG8 SPAG9 SPAST SPATA1 SPATA24 SPATA6 SPATC1L SPG11 SPI1 SPICE1 SPOP SPTLC1 SRGAP1 SRP54 SRRM1 SRSF2 ST18 STAT2 STK11IP STK31 STRBP SUCO SUN1 SUPT5H SYCE2 SYNCRIP SYNDIG1L SYNPO2L SYP SZRD1 TAF11 TBC1D4 TBP TCEA3 TCTN2 TCTN3 TDRD3 TEKTIP1 TELO2 TENT2 TENT5A TERB1 TERF1 TET1 TEX10 TEX36 TEX9 TFAP2E TFB1M TFB2M TGFB1 THAP6 THBS3 THRAP3 THUMPD1 TIGD1 TIMM23 TLR5 TM2D1 TMEM107 TMEM128 TMEM132B TMEM156 TMEM164 TMEM168 TMEM17 TMEM191C TMEM192 TMEM220 TMEM53 TMEM59 TMEM87A TMEM87B TMIE TMTC1 TMTC4 TMX3 TMX4 TNFRSF12A TOX4 TP53I11 TP53INP2 TRAF4 TRAM1L1 TRAPPC6A TRAPPC6B TRIM33 TRIM37 TRIM41 TRMT9B TSC1 TSHZ1 TSNAXIP1 TSPOAP1 TTC23L TTC32 TTI2 TTL TTLL5 TXNDC16 TXNIP TXNRD3 UAP1L1 UBR7 UBXN11 UBXN4 UEVLD UFL1 UMPS UNC45A UNC80 UNG UPK2 URB2 URI1 USP11 USP14 USP28 USP3 USP42 USP54 USP8 UTP18 UVSSA VANGL2 VAPB VAX2 VCF1 VIRMA VPS26A VPS35 VPS37B VPS39 VPS4A VSX1 VWA3A VWCE WASHC2C WASHC3 WDR11 WDR20 WDR31 WDR37 WDR54 WDR70 WDTC1 WFDC3 WSCD2 XG XKRX XPA XRCC3 YES1 YJU2B YME1L1 ZBTB24 ZC3H6 ZC3H8 ZCCHC17 ZDHHC14 ZFAND3 ZFP69 ZFTA ZMAT1 ZNF101 ZNF14 ZNF141 ZNF157 ZNF19 ZNF2 ZNF233 ZNF25 ZNF287 ZNF311 ZNF322 ZNF324B ZNF350 ZNF383 ZNF395 ZNF404 ZNF418 ZNF45 ZNF469 ZNF48 ZNF491 ZNF518A ZNF566 ZNF57 ZNF611 ZNF619 ZNF620 ZNF668 ZNF711 ZNF726 ZNF730 ZNF738 ZNF75A ZNF763 ZNF775 ZNF780A ZNF79 ZNF85 ZNF865 ZNF883 ZNFX1 ZNG1E ZNHIT3 ZNRF1 ZRSR2 ZSWIM7 ZYG11B

Column: 41467_2023_37437_MOESM16_ESM.xlsx-b_ADADvssAD_geneOverlaps-Astro_Mic_EN_IN_Oligo_OPC
Caption: patterns of shared dysregulated genes across cell types (Supplementary Fig. 5 and Supplementary Datasets **13**)  Supplementary Dataset 13
Genes (15): ARHGAP5 CCZ1B GOLGA8B H4C5 HGSNAT HIBCH HSP90AB1 LCLAT1 NFATC2IP PCBD2 RABEPK RASGEF1B RMND5B SPDYE5 TYW1

Column: 41467_2023_37437_MOESM16_ESM.xlsx-b_ADADvssAD_geneOverlaps-Mic_EN_IN_Oligo_OPC
Caption: patterns of shared dysregulated genes across cell types (Supplementary Fig. 5 and Supplementary Datasets **13**)  Supplementary Dataset 13
Genes (6): ANKRD12 ICA1 SIPA1L1 SPR ZBED4 ZNF609

Column: 41467_2023_37437_MOESM16_ESM.xlsx-b_ADADvssAD_geneOverlaps-Astro_EN_IN_Oligo_OPC
Caption: patterns of shared dysregulated genes across cell types (Supplementary Fig. 5 and Supplementary Datasets **13**)  Supplementary Dataset 13
Genes (23): ACTR1B BOK DTWD2 FANCM FGF9 GDPD1 GLE1 GNAO1 HNRNPL IL17RC MARCHF1 MTFMT MYL11 NPIPB4 NSUN3 OGFOD3 RBKS SLC26A3 TARBP1 TMEM231 TTC8 YWHAG ZNF76

Column: 41467_2023_37437_MOESM16_ESM.xlsx-b_ADADvssAD_geneOverlaps-Astro_Mic_IN_Oligo_OPC
Caption: patterns of shared dysregulated genes across cell types (Supplementary Fig. 5 and Supplementary Datasets **13**)  Supplementary Dataset 13
Genes (152): ABHD18 ACTR3B ADCY7 ADHFE1 AGO4 APH1B ARSG ASB16 ASH2L ATP2C1 BAG3 BDH1 BEAN1 BMI1 CACYBP CCM2 CCT4 CERS6 CHORDC1 CIRBP CKS2 CLK1 CRLF3 CWF19L2 CYP39A1 D2HGDH DDHD2 DENND6A DHFR DHX57 DNAJA1 DNAJA4 DNAJB1 DNAJB2 DNAJB6 DNM1L DPH6 ETFA EXOC6 FKBP4 FNBP4 FXR1 GIPC2 GRID2IP HERC4 HMGB1 HMGN4 HNRNPU HSP90AA1 HSPA1A HSPA1B HSPA4 HSPA4L HSPA9 HSPB1 HSPD1 HSPE1-MOB4 HSPH1 IBTK IMMP1L INF2 JMJD6 KANSL1L KIAA0319L KIF1A KLHL5 LENG9 LETMD1 MAK MAZ MIB1 MKNK2 MSH3 MT-ATP8 MT-ND1 MT-ND2 MT-ND3 MT-ND4 MT-ND4L MTCH2 NAA16 NAGLU NOMO2 NUFIP2 OSGEP P4HTM PAAF1 PAPOLA PCYOX1L PDS5B PEA15 PIGL PIP5K1A PLCG2 PLOD1 POLE2 POM121 PPIL3 PRMT9 PRRT3 PSMC1 PTGES3 PTOV1 RANGAP1 RBM4 RBMS2 RHBDL2 RNF111 RPL13A RPL27 RPL28 RPLP1 SAMTOR SCMH1 SECISBP2 SERPINH1 SLC25A12 SNX3 SOD1 SOS1 SPARCL1 SPDYE1 SPDYE2 SPDYE3 SPG7 SPINDOC ST13 STIP1 STS SUGT1 SUMF2 TBC1D19 TCF7 TK2 TMEM266 TPPP TPT1 TRMT10B TSPYL4 TUBGCP5 TVP23B UBB UBE2D3 UPF3A USO1 VEZT WHRN WSB1 ZFAND2A ZKSCAN1 ZNF7 ZNF821

Column: 41467_2023_37437_MOESM16_ESM.xlsx-b_ADADvssAD_geneOverlaps-Astro_Mic_EN_Oligo_OPC
Caption: patterns of shared dysregulated genes across cell types (Supplementary Fig. 5 and Supplementary Datasets **13**)  Supplementary Dataset 13
Genes (5): ASXL1 CBR3 ELP6 TADA2A ZNF490

Column: 41467_2023_37437_MOESM16_ESM.xlsx-b_ADADvssAD_geneOverlaps-EN_IN_Oligo_OPC
Caption: patterns of shared dysregulated genes across cell types (Supplementary Fig. 5 and Supplementary Datasets **13**)  Supplementary Dataset 13
Genes (14): AOAH BCL2L13 BCL9 CNTNAP3 DAB1 DST LAMB2 LRRC37A MAPRE2 PHF3 RNF115 SIPA1 TNRC6A TTC39C

Column: 41467_2023_37437_MOESM16_ESM.xlsx-b_ADADvssAD_geneOverlaps-Mic_IN_Oligo_OPC
Caption: patterns of shared dysregulated genes across cell types (Supplementary Fig. 5 and Supplementary Datasets **13**)  Supplementary Dataset 13
Genes (37): AGAP3 ASIC2 BAZ2B BLTP1 CASP7 CCNA2 CEP290 CEP68 CNOT2 ERC2 GKAP1 HNRNPA2B1 HP1BP3 IRF2BP2 ITGB3BP KTN1 LRRC9 MFAP3L NCOA7 NIPBL NPC1L1 P4HA2 PHACTR4 PPID PPP6R2 PRKRIP1 RBPJ RGS2 SLC35G2 SLC7A6 TBC1D9 TOB1 UBE2B UBL3 USP47 WDR73 XPO1
